Paper: PMC11268105
Gene lists read by software from the paper's tables and supplementary files (Rummagene). Names were converted to human gene symbols, whatever the organism studied; row order is not kept.

Column: mmc1.pdf-2-Genes; mmc2.pdf-11-Genes
Genes (14): COL1A1, COL1A2, COL4A1, COL4A2, COL9A2, FREM1, ITGA1, ITGA7, ITGB8, LAMA3, LAMA4, LAMC2, THBS2, THBS3
